Paper: PMC13459329
Source: Rummagene, which extracts columns of genes from supplementary tables. Genes are given as human symbols even where the study used another organism, and not in the table's order.

Column: 12870_2026_8938_MOESM4_ESM.xlsx-annotation_summary-kegg_gene_name
Genes (1115): A4GALT, AAAS, AANAT, AARS1, AASDHPPT, AASS, ABCA3, ABCB1, ABCB8, ABCC1, ABCC2, ABHD5, ACAA1, ACACA, ACADM, ACE, ACER3, ACIN1, ACLY, ACP5, ACSF3, ACTL6A, ACTR2, ACTR3, ACTR5, ACTR6, ACTR8, ACY1, ADH1A, ADI1, ADK, ADO, ADPRM, AGA, AGXT, AGXT2, AHCY, AIFM2, AK6, AKR1A1, ALDH18A1, ALDH5A1, ALDH7A1, ALG1, ALG10, ALG11, ALG12, ALG13, ALG14, ALG2, ALG3, ALG5, ALG6, ALG9, ALYREF, AMFR, ANAPC10, ANAPC11, ANAPC13, ANXA13, AOC1, AOC3, AP1B1, AP1G1, AP2M1, AP2S1, AP4E1, AP4M1, AP4S1, APC2, APRT, APTX, AQR, ARFGAP1, ARHGAP31, ARPC2, ARPC3, ARPC4, ARPC5, ASAH2, ASRGL1, ATG101, ATG12, ATG13, ATG16L1, ATG3, ATG5, ATOX1, ATP2A1, ATRX, ATXN3, AUH, B3GALT6, BABAM2, BARD1, BCAP31, BCAR1, BCAS2, BCKDHA, BCKDHB, BCR, BET1, BIN2, BLM, BMS1, BNIP1, BRAP, BRCC3, BRD9, BRIP1, BUB1, BUB3, BUD31, C1D, CAB39, CACYBP, CAD, CALR, CAMK2B, CAMKK2, CAMKMT, CANX, CAPZB, CARNMT1, CARS1, CCDC12, CCNA2, CCNH, CDC16, CDC23, CDC27, CDC40, CDC45, CDC5L, CDC7, CDH1, CDIPT, CDK2, CDK7, CDT1, CENPE, CENPS, CERK, CERS1, CFL1, CHD4, CHMP1A, CHMP2A, CHMP2B, CHMP3, CHMP5, CHMP6, CHMP7, CLP1, CLTC, CMPK1, CNOT1, CNOT10, CNOT2, CNOT3, CNOT4, CNOT6, CNOT9, COA4, COA5, COA6, COL4A5, COMT, COP1, COQ3, COQ5, COQ6, COX10, COX11, COX15, COX16, COX17, COX19, COX5B, COX6A1, COX6B1, CPOX, CPSF1, CPSF2, CPSF3, CPSF4, CRY1, CRY2, CS, CSE1L, CSNK1E, CSNK2B, CSTF1, CSTF2, CSTF3, CTNNBL1, CTNS, CTSB, CTSC, CTSF, CTSH, CTU1, CTU2, CUL1, CUL3, CWC15, CYC1, CYCS, CYP1A1, CYP51A1, DAD1, DARS1, DARS2, DBI, DBT, DCAF7, DCP1B, DCP2, DCTPP1, DDB1, DDB2, DDC, DDOST, DDX19B, DDX23, DDX39B, DDX42, DDX46, DDX5, DDX6, DECR2, DET1, DGAT1, DGAT2, DHCR24, DHCR7, DHDDS, DHODH, DHRS4, DHX15, DHX16, DHX36, DHX38, DHX8, DIAPH1, DIS3, DKC1, DLAT, DLD, DLST, DMAP1, DNAJA2, DNAJB11, DNAJB12, DNAJC3, DNMBP, DNMT1, DNMT3A, DOLK, DOLPP1, DPAGT1, DPM1, DPM2, DPM3, DPP4, DPYD, DPYS, E2F3, EBP, ECH1, EDC4, EDEM1, EDEM2, EED, EEF1A1, EEF2, EFTUD2, EHD1, EI24, EIF2S1, EIF4A3, EIF4E, EIF6, ELF3, ELOB, EME1, EMG1, ENG, ENGASE, EOGT, EP300, EPRS1, ERCC1, ERCC2, ERCC3, ERCC4, ERCC5, ERCC6, ERCC8, ERN1, ERO1A, ETF1, ETHE1, EXO1, EXOC2, EXOSC1, EXOSC10, EXOSC3, EXOSC4, EXOSC5, EXOSC6, EXOSC7, EXOSC8, EXOSC9, EZH2, FAH, FAHD1, FAN1, FANCD2, FANCL, FARSA, FARSB, FCF1, FCSK, FDFT1, FDPS, FEN1, FHIT, FIG4, FNTA, FNTB, FPGS, FTH1, FUCA1, FUS, FXN, G6PD, GABARAP, GALK2, GANAB, GAPDH, GAR1, GBA2, GBE1, GBF1, GCH1, GDE1, GFUS, GGCT, GGH, GLB1, GLDC, GLE1, GLO1, GNAT3, GNB1, GNPNAT1, GOSR1, GOSR2, GOT1, GOT2, GPAA1, GPD1, GPHN, GPI, GPT, GSK3B, GSN, GSR, GSS, GTF2B, GTF2H5, GTPBP4, H2BC21, HAAO, HACL1, HARS1, HAT1, HBS1L, HCCS, HDAC11, HDAC6, HEATR1, HGD, HGSNAT, HIBADH, HIBCH, HINT3, HLCS, HM13, HMGB1, HMGCL, HMGCR, HMGCS1, HPD, HPSE, HSD17B12, HSP90AA1, HSP90AB1, HSPA4, HSPA5, HSPBP1, HUS1, HUWE1, HYOU1, IARS1, ICMT, IDH1, IFI30, IGBP1, IMP3, IMP4, INO80, INO80B, INO80C, IPMK, IPO4, IPO5, IPO7, IPO9, IPPK, IRAK1, IRAK4, IST1, ISY1, ISYNA1, ITPK1, IVD, KARS1, KAT2B, KDM1A, KDSR, KIF11, KIF15, KIF18A, KIF22, KIF4A, KIFC1, KLK15, KPNB1, L2HGDH, LARS1, LBP, LCLAT1, LDHD, LGALS1, LGMN, LIG1, LIG4, LIN54, LIPA, LITAF, LMBRD1, LSG1, LSM1, LSM2, LSM3, LSM4, LSM5, LSM6, LSM7, LSM8, LTA4H, LYPLA2, LYST, MAGOH, MAN2C1, MAP2K1, MAP2K2, MAP2K3, MAP3K1, MAU2, MBD4, MBTPS1, MBTPS2, MCAT, MCM2, MCM3, MCM4, MCM5, MCM6, MCM7, MCU, MDH1, MDH2, MDN1, MEAF6, MECR, MGAT1, MGAT2, MGAT3, MGLL, MGRN1, MIF, MINPP1, MIOX, MKS1, MLH1, MLST8, MLYCD, MNAT1, MOCS3, MOGS, MORF4L1, MPG, MPHOSPH10, MPHOSPH6, MPPE1, MPV17, MRE11, MRPS7, MRS2, MSH2, MSH6, MSMB, MT-CO1, MT-CO2, MT-CYB, MT-ND1, MT-ND3, MT-ND4, MT-ND4L, MT-ND5, MT-ND6, MTFMT, MTHFS, MTOR, MVD, MVK, MYB, MYO5A, NAGLU, NARS1, NAT10, NBEAL2, NBN, NCBP1, NCBP2, NCKAP1, NCOR1, NCSTN, NDC1, NDC80, NDUFA1, NDUFA12, NDUFA13, NDUFA2, NDUFA5, NDUFA6, NDUFA8, NDUFA9, NDUFAB1, NDUFAF1, NDUFAF2, NDUFAF3, NDUFAF5, NDUFAF6, NDUFAF7, NDUFB10, NDUFB7, NDUFB9, NDUFS1, NDUFS2, NDUFS3, NDUFS4, NDUFS5, NDUFS6, NDUFS7, NDUFS8, NDUFV1, NDUFV2, NEDD4, NFRKB, NFYA, NFYB, NFYC, NHP2, NIT2, NMD3, NMNAT1, NOB1, NOL6, NOP10, NOP56, NOP58, NOTUM, NPC1, NPLOC4, NPR1, NSDHL, NSFL1C, NTHL1, NTPCR, NUDT21, NUP107, NUP155, NUP160, NUP188, NUP205, NUP210, NUP35, NUP42, NUP43, NUP50, NUP54, NUP62, NUP85, NUP88, NUP93, NUP98, OGDH, OGG1, OGT, OPLAH, ORC5, ORC6, OS9, OTC, OTUB1, P4HA1, P4HB, PABPN1, PAICS, PAPSS1, PARN, PATL1, PCBD1, PCF11, PCNA, PCYOX1, PCYT1A, PCYT2, PDC, PDCD6IP, PDHA1, PDHB, PDIA6, PDPK1, PELO, PEMT, PEX1, PEX10, PEX12, PEX13, PEX14, PEX16, PEX19, PEX2, PEX3, PEX5, PEX6, PEX7, PFAS, PFKFB3, PGAP1, PGD, PGLS, PGM3, PGP, PHAX, PHF5A, PHOSPHO2, PHYH, PI4KA, PI4KB, PIAS1, PIGA, PIGB, PIGC, PIGF, PIGG, PIGH, PIGK, PIGL, PIGM, PIGP, PIGS, PIGT, PIGU, PIGV, PIGW, PIGX, PIK3C2A, PIK3C3, PIK3R4, PIKFYVE, PIPOX, PLAA, PLRG1, PMS2, PNKP, PNN, POFUT2, POGLUT1, POLD1, POLD2, POLD3, POLD4, POLE, POLE3, POLH, POLL, POLR1C, POLR1D, POLR1E, POLR2A, POLR2B, POLR2C, POLR2D, POLR2E, POLR2F, POLR2G, POLR2H, POLR2I, POLR2J, POLR2K, POLR2L, POLR3A, POLR3C, POLR3D, POLR3E, POLR3F, POLR3G, POLR3H, POLR3K, POMGNT2, POMP, POP1, POP4, POP5, PPCDC, PPCS, PPID, PPIH, PPIL1, PPIL2, PPIP5K1, PPOX, PPP2R3A, PQBP1, PRCP, PREB, PRKAA2, PRKCSH, PRMT1, PRPF18, PRPF19, PRPF3, PRPF31, PRPF38A, PRPF38B, PRPF4, PRPF6, PRPF8, PRR5, PRR7, PSAP, PSEN1, PSENEN, PSMA1, PSMA2, PSMA3, PSMA4, PSMA5, PSMA6, PSMA7, PSMB1, PSMB2, PSMB3, PSMB4, PSMB5, PSMB6, PSMB7, PSMC1, PSMC2, PSMC3, PSMC4, PSMC5, PSMC6, PSMD1, PSMD11, PSMD12, PSMD13, PSMD14, PSMD2, PSMD3, PSMD4, PSMD6, PSMD7, PSMD8, PSMD9, PSME4, PSMF1, PTDSS2, PTEN, PTGES2, PTGES3, PTPRJ, PWP2, PXMP2, PYM1, RAB11A, RAB11B, RAB2A, RAB5A, RAB5B, RAB5C, RAB7A, RAB8A, RAC1, RAD1, RAD50, RAD51, RAD51C, RAD51D, RAD54L, RAD9A, RAE1, RAN, RANGAP1, RARS1, RBBP4, RBL1, RBM17, RBM22, RBM25, RBM28, RBM8A, RBMX, RBX1, RCE1, RCHY1, RCL1, REV3L, RFC1, RIOK1, RIOK2, RNASEH2A, RNASEH2B, RNASEH2C, RNF5, RNGTT, RNMT, RNPS1, RPA1, RPA2, RPA3, RPLP1, RPN1, RPN2, RRM1, RRM2, RUVBL1, RUVBL2, SACM1L, SAE1, SAMHD1, SAP18, SART1, SBDS, SC5D, SDHA, SDHB, SDHC, SEC13, SEC24B, SEC61A1, SEC61B, SEC61G, SEC62, SEC63, SELENBP1, SELENOI, SETD2, SETMAR, SF3A1, SF3A2, SF3A3, SF3B1, SF3B2, SF3B3, SF3B4, SF3B5, SF3B6, SFRP4, SGPL1, SIAH1, SIN3A, SIRT4, SIRT6, SKIC2, SKIC8, SKP1, SKP2, SLC11A2, SLC12A7, SLC1A2, SLC23A1, SLC25A17, SLC31A1, SLC38A2, SLC40A1, SLU7, SMARCA5, SMARCAD1, SMARCB1, SMC1A, SMC3, SMG7, SMNDC1, SMOX, SNF8, SNRNP200, SNRNP27, SNRNP40, SNRNP70, SNRPA, SNRPA1, SNRPB, SNRPB2, SNRPC, SNRPD1, SNRPD2, SNRPD3, SNRPE, SNRPF, SNRPG, SNU13, SNUPN, SNW1, SOD1, SOD2, SORD, SPART, SPCS1, SPCS2, SPCS3, SPG21, SPHK1, SPO11, SPOP, SQLE, SRD5A3, SRP14, SRP19, SRP54, SRP68, SRP72, SRP9, SRPRA, SRPRB, SRR, SRRM1, SRSF1, SRSF10, SRSF7, SSR1, SSR2, SSU72, SSX2IP, STAMBP, STUB1, STX16, STX18, STX5, STX6, STX7, SUGCT, SUGT1, SUOX, SYF2, SYMPK, SYVN1, TAF1, TAF10, TAF11, TAF12, TAF13, TAF2, TAF4, TAF5, TAF6, TAF7, TAF8, TAF9B, TALDO1, TARS1, TAT, TBCE, TBL3, TBP, TBX1, TDP1, TECR, TELO2, TFDP1, TFDP2, THOC1, THOC2, THOC3, THOC5, THOC6, THOC7, TKFC, TM7SF2, TMEM222, TMEM33, TNPO1, TOP3A, TOPBP1, TPI1, TPR, TPSG1, TRIP12, TRIT1, TRRAP, TSG101, TST, TTI1, TTK, TUBB, TUBG1, TXNDC5, TXNL4A, U2AF1, U2AF2, U2SURP, UAP1, UBA1, UBA3, UBB, UBC, UBE2A, UBE2C, UBE2G1, UBE2H, UBE2I, UBE2J1, UBE2J2, UBE2K, UBE2M, UBE2N, UBE2O, UBE2S, UBE2T, UBE2V1, UBE2W, UBE3C, UBE4B, UBXN6, UCHL5, UFD1, UGDH, UGP2, ULK2, UMPS, UNG, UPB1, UPF1, UPF2, UPF3A, UQCR10, UQCRB, UQCRFS1, UQCRH, URM1, USE1, USP39, USP7, UTP15, UTP18, UTP4, UTP6, UXS1, VAMP7, VARS1, VCP, VDAC2, VPS25, VPS28, VPS29, VPS35, VPS36, VPS45, VPS4A, VPS72, VTA1, VTI1B, WARS1, WDR36, WDR43, WDR48, WDR5, WDR82, WEE1, XAB2, XDH, XPC, XPO1, XPO5, XPO7, XPOT, XRCC1, XRCC4, XRCC5, XRCC6, XRN2, YARS1, YEATS4, YKT6, YWHAE, ZFP36L2, ZMPSTE24, ZNF346, ZNHIT1
